Source: Rummagene, which extracts columns of genes from supplementary tables. Genes are given as human symbols even where the study used another organism, and not in the table's order.

Genes (10): CD14 LY86 LY96 TLR1 TLR2 TLR3 TLR4 TLR5 TLR6 TLR9
Column: cc1854.nxml--Receptor_or_related_structure
Caption: the immune response are termed 'pathogen-associated molecular patterns'. The Toll-like receptors (TLRs), along with CD**1**  Pattern recognition receptors of the innate immune response and their major known natural ligandsCD14Mannose binding lectinC-reactive proteinLPS-binding proteinC'3, alternative complementMD1MD2TLR1TLR2TLR3TLR4TLR5TLR6TLR9

Paper: PMC154114
